Paper: PMC11683563
Source: Rummagene, which extracts columns of genes from supplementary tables. Genes are given as human symbols even where the study used another organism, and not in the table's order.

Column: DataSheet2.xlsx-S2_Downregulated_from_ALL-gene_name
Genes (304): A1CF, A2ML1, ABAT, ABCB1, ABCC2, ABCC5, ABCG1, ABCG2, ACER2, ACMSD, ACSF2, ACSS1, ADH4, AKAP19, AKAP7, AKR1C1, AKR1C4, ALDH1A2, ALDOB, AMACR, ANPEP, ANXA13, ANXA9, AOX1, APOBEC3A, APOBEC3B, AQP10, AQP11, AQP12A, AQP8, ARG2, ARHGAP45, ARMH1, ARRB2, ATP6V1C2, B3GNT8, BAIAP2L2, BARX2, BMP8A, BTN1A1, BTNL3, BTNL8, C17orf67, C17orf78, C19orf38, C1QL1, C1orf115, C3orf85, CA1, CA2, CA4, CCDC17, CD36, CD83, CDC14A, CDCA3, CDH5, CDSN, CEACAM18, CEACAM7, CHAD, CHP2, CHST2, CHST5, CIDEB, CKB, CLDN23, CLDN3, CNFN, CNKSR3, COBLL1, COMTD1, CPA4, CPNE5, CPT1A, CRACDL, CREB3L3, CSF1R, CTSV, CWH43, CYP2B6, CYP2C19, CYP2S1, CYP3A4, CYP4F12, CYP4F2, CYP4F3, DAPK2, DHRS11, DIO3, DNAH12, EDN1, ENTREP1, EPHX2, ERP27, FABP1, FABP2, FABP3, FABP6, FADS6, FBXO32, FBXW10B, FETUB, G6PC1, GABRA2, GAL3ST1, GCNT4, GDPD3, GGT6, GJB1, GLDC, GLOD5, GLTPD2, GM2A, GPR15LG, GPR78, GSDME, GSTM4, GUCA2A, GUCA2B, H1-2, H2BC8, H3C10, H4C8, HDAC9, HMCN2, HMOX1, HOPX, HSD11B2, HSD17B2, HUNK, HYI, ICOSLG, IGFL1, IL23A, IL2RG, IL32, INPP5J, IRS2, ISX, KCNG1, KCNJ3, KMO, KRT12, KRT23, LAMA1, LAMP3, LEAP2, LGALS3, LGI4, LHX4, LRRC19, LRRC49, LY6G6C, MAB21L4, MALRD1, MAP7D2, MARCHF3, MATN2, MCF2L2, MEP1A, MEP1B, METTL27, MGAM2, MGAT3, MGAT4A, MMP12, MROH8, MTTP, MUC15, MUC2, MUC20, MYRFL, NAAA, NAT2, NBPF4, NDRG4, NEURL3, NHERF4, NMUR2, NPY1R, NPY4R, NR1H4, NWD2, OLFML2A, OR10H1, OTOP3, OTULINL, P2RY4, PADI2, PAQR7, PCK1, PDK4, PDZK1, PHEX, PHGR1, PHLPP2, PI3, PIGR, PIM1, PLA2G12B, PLA2G2F, PLA2G4C, PLB1, PLCL2, PLIN2, PLPP1, PNPLA1, POU2F3, PPP1R14D, PRAP1, PRDX6, PRRX2, PSORS1C2, RAI14, RAI2, RASSF2, RBKS, RDH5, REG4, REN, RHCG, RNASE1, RNF144A, RNF152, RNF186, RPTN, RSAD2, RUNDC3B, SAA1, SAA2, SCGB2A1, SCNN1D, SELENOP, SEMA6A, SFTA2, SHD, SI, SIRPA, SLC17A4, SLC22A31, SLC26A3, SLC28A1, SLC30A10, SLC30A2, SLC36A1, SLC39A4, SLC39A5, SLC3A1, SLC41A2, SLC4A8, SLC51A, SLC6A19, SLC6A4, SLC7A7, SLC7A8, SLC7A9, SLC9A3, SLITRK6, SMIM24, SMPD3, SNCG, SOX6, SPINK7, SPOCK2, SSUH2, STYXL2, TCTA, TDRP, TGFB3, THBS1, TM4SF20, TM4SF4, TM4SF5, TM6SF2, TMEM220, TMEM82, TMEM98, TMIGD1, TMOD1, TNF, TNFSF15, TNIP1, TNNC1, TREH, UGT1A4, UGT1A5, UGT2A3, UGT2B10, UGT2B11, UGT2B15, UGT2B17, UGT2B7, UPK2, UPK3A, UPK3B, USH1G, VSIG10L, VSNL1, WNK4, WSCD1, XPNPEP2, ZG16, ZNF575

Column: DataSheet2.xlsx-S3_Upregulated_from_ALL-gene_name
Genes (379): ABI3BP, ACKR3, ACP3, ACTA2, ADAM12, ADAMTS1, ADAMTS12, ADAMTS14, ADAMTS2, ADAMTS5, ADAMTSL4, ADGRA2, ADORA1, AEBP1, AFAP1L1, AJAP1, AK5, AK7, AKR1B1, AKT3, ALDH1L2, ALDH3B2, ALPG, ANGPT2, ANGPTL2, ANKRD65, ANOS1, ANTXR1, APBA2, APCDD1L, ARHGAP22, ARHGAP24, ARHGAP31, ARHGEF6, ARL4D, ARSJ, ASPH, ATOH8, ATP6V0D2, ATP8B2, AXL, B3GNT6, B3GNT7, BAALC, BASP1, BCAT1, BGN, BMERB1, BNC1, C1R, C1S, C1orf167, CA7, CACNA1H, CADM1, CALD1, CAVIN3, CCBE1, CCDC136, CCDC80, CCDC88A, CCN4, CD248, CD274, CD4, CDC25B, CDH11, CDH13, CELSR1, CFH, CFL2, CGAS, CHRD, CIBAR1, CLEC11A, CLEC2B, CLIP3, CLSTN2, CNN1, CNTN4, CNTNAP1, COL12A1, COL15A1, COL1A1, COL1A2, COL27A1, COL3A1, COL5A1, COL5A2, COL6A2, COL6A3, CPED1, CPM, CPQ, CRISPLD2, CRLF1, CRYAB, CSGALNACT2, CSMD2, CSPG4, CSRP2, CTHRC1, CTSK, CYGB, CYP26B1, CYP27C1, CYTH4, DAAM2, DCN, DDR2, DIRAS1, DKK3, DOC2B, DOCK11, DPYD, DPYSL4, DSG3, EDIL3, EDNRA, EMILIN1, ENG, ENKUR, EPHA4, EPHA7, ERFE, ETV1, ETV5, EVC, FAM180A, FAM20C, FAP, FBLN5, FBLN7, FBN1, FBN2, FERMT2, FGD1, FGF1, FGFR1, FKBP10, FLT1, FMNL3, FMOD, FN1, FOXF1, FRMD4A, FRMD6, G0S2, GABBR2, GALNT15, GAS1, GBX2, GGT5, GJA1, GLI2, GNB4, GNG11, GPNMB, GPR176, GPR37, GPX8, GRAMD1A, GSDMC, GYPC, HAS2, HDGFL3, HEG1, HEYL, HIP1, HMGA2, HOXB4, HTRA1, HTRA3, HYCC1, IFI16, IFITM1, IFITM2, IFITM3, IGFBP5, IGFBP6, IGFBP7, IGSF9B, IL10RA, IL13RA2, IL1R1, IL6, INHBA, INMT, ITGA1, ITGA11, ITGA8, ITGB3, ITPR1, JAM3, KCNE4, KCNS3, KIF26B, KIT, KRT16, LAYN, LHFPL6, LMCD1, LOX, LOXL2, LOXL3, LRRC15, LTBP2, MAMDC2, MAN1A1, MAP1A, MASP1, MCC, MCHR1, MEDAG, MEIS2, MEIS3, MLLT11, MME, MMP2, MMP3, MMP9, MN1, MOCS1, MRAS, MRC2, MRGPRF, MSN, MSRB3, MT2A, MTSS1, MUC1, MUC4, MXRA7, MXRA8, NES, NEXN, NFASC, NID1, NLGN2, NLRP1, NNMT, NPR3, NR2F1, NRG1, NRIP3, NTM, OSBPL6, OSMR, P3H1, P3H3, P4HA3, PAEP, PAMR1, PAPPA, PCDH18, PCDH7, PCDHGA10, PCDHGA11, PCDHGB1, PCDHGB7, PCOLCE, PDE1C, PDGFRA, PDGFRB, PDPN, PIEZO2, PLAT, PLEKHO1, PLPPR4, PLXND1, POLB, PPP2R2C, PRKAR2B, PRKG1, PRRX1, PRSS1, PRSS2, PTGIS, PTGS1, PTGS2, PTPN13, PTPRS, PTX3, RAB34, RASD2, RASSF8, RCN3, RFLNB, RFTN1, RGS4, ROBO1, S1PR3, SALL1, SCARF2, SCG2, SCUBE3, SDC2, SELENOM, SELPLG, SERPINA5, SERPINB12, SERPINB3, SERPINB4, SERPINE1, SERPING1, SFRP1, SFRP2, SGCE, SGIP1, SH3RF3, SHC3, SLC15A3, SLC16A14, SLC16A2, SLC6A6, SLC8A1, SLC9B2, SLURP2, SNAI2, SOAT1, SOX21, SPARC, SPART, SPINK5, SPOCK1, SPON2, SPRED3, SSC5D, STEAP4, STK32B, STMN3, STRIP2, SULF1, SUSD2, SYDE1, SYNE1, SYNPO2, SYT11, TAGLN, TBX2, TEAD2, TEK, TENM3, TENM4, TFPI2, TGFB1I1, TGFB2, TGM2, THY1, TMEM132B, TMEM158, TMEM200A, TMEM47, TMPRSS11D, TNC, TNS1, TNS4, TPM2, TPRG1, TREM1, TRPV2, TSHZ3, TSPYL5, TWIST2, UCHL1, VAT1L, VCAN, VEGFC, VIM, VSTM4, WIPF1, WNT5A, WNT5B, ZCCHC24, ZEB1, ZEB2, ZNF469, ZNF503, ZNF618

Column: DataSheet2.xlsx-S4_Downregulated_from_FILTERED-gene_name
Genes (190): A1CF, A2ML1, ABCC2, ACMSD, ADH4, AKR1C4, ALDH1A2, ALDOB, ANXA13, ANXA9, APOBEC3A, APOBEC3B, AQP10, AQP12A, AQP8, ARHGAP45, ARMH1, ATP6V1C2, B3GNT8, BARX2, BTN1A1, BTNL3, BTNL8, C17orf78, C19orf38, C1QL1, C1orf115, C3orf85, CA1, CA2, CA4, CCDC17, CD36, CD83, CDH5, CDSN, CEACAM18, CEACAM7, CHAD, CHP2, CHST5, CIDEB, CLDN3, CNFN, CPNE5, CRACDL, CREB3L3, CTSV, CWH43, CYP2B6, CYP2C19, CYP3A4, CYP4F12, CYP4F2, CYP4F3, DIO3, ENTREP1, EPHX2, ERP27, FABP1, FABP2, FABP6, FADS6, FBXW10B, FETUB, G6PC1, GABRA2, GAL3ST1, GGT6, GJB1, GLOD5, GLTPD2, GPR15LG, GPR78, GUCA2A, GUCA2B, H3C10, HMCN2, HSD11B2, IGFL1, IL23A, IL2RG, INPP5J, ISX, KCNJ3, KMO, KRT12, KRT23, LAMP3, LEAP2, LGI4, LRRC19, LY6G6C, MAB21L4, MALRD1, MAP7D2, MCF2L2, MEP1A, MEP1B, METTL27, MGAM2, MROH8, MTTP, MUC15, MUC2, MUC20, MYRFL, NAT2, NBPF4, NEURL3, NHERF4, NMUR2, NPY1R, NPY4R, NR1H4, NWD2, OR10H1, OTOP3, P2RY4, PADI2, PCK1, PDZK1, PHEX, PHGR1, PI3, PIGR, PLA2G12B, PLA2G2F, PLB1, PNPLA1, POU2F3, PPP1R14D, PRAP1, PSORS1C2, RDH5, REG4, RHCG, RNASE1, RNF186, RPTN, RSAD2, RUNDC3B, SAA1, SAA2, SCGB2A1, SFTA2, SHD, SI, SLC17A4, SLC22A31, SLC26A3, SLC28A1, SLC30A10, SLC30A2, SLC39A5, SLC3A1, SLC51A, SLC6A19, SLC6A4, SLC7A9, SLC9A3, SMIM24, SPINK7, SPOCK2, SSUH2, STYXL2, TM4SF20, TM4SF4, TM4SF5, TM6SF2, TMEM82, TMIGD1, TNF, TNNC1, TREH, UGT1A4, UGT1A5, UGT2A3, UGT2B10, UGT2B11, UGT2B15, UGT2B17, UGT2B7, UPK2, UPK3A, UPK3B, USH1G, VSNL1, XPNPEP2, ZG16

Column: DataSheet2.xlsx-S5_Upregulated_from_FILTERED-gene_name
Genes (43): AK7, ALDH3B2, ALPG, ANKRD65, B3GNT6, B3GNT7, C1orf167, CA7, CHRD, CPM, CYP27C1, CYTH4, DOC2B, DSG3, ENKUR, EPHA7, G0S2, GBX2, GSDMC, HEYL, IGSF9B, IL10RA, KRT16, MCHR1, MMP9, MUC4, PAEP, PCDHGB1, PPP2R2C, PRSS1, PRSS2, SERPINA5, SERPINB12, SERPINB3, SERPINB4, SLURP2, SOX21, SPINK5, STEAP4, TMPRSS11D, TNS4, TPRG1, TREM1
